Source: Rummagene, which extracts columns of genes from supplementary tables. Genes are given as human symbols even where the study used another organism, and not in the table's order.

Genes (466): ACTN1 ACTR2 ACTR3 ACVR1 ADAM12 ADAM17 ADAM9 ADAMTS15 ADAMTSL1 ADAR ADNP2 ADSS2 AGO3 AGO4 AHNAK ALG10 AMOTL1 ANKRD44 ANTXR1 ANTXR2 APLP2 AQP9 ARHGAP42 ARID1A ARMH4 ARSJ ASAP1 ASH1L ASXL2 ATF6 ATF7 ATL3 ATP10D ATXN1 B3GLCT BACH1 BARD1 BCORL1 BIRC2 BTBD1 BTBD7 BTBD8 BZW1 CACHD1 CALU CAPN2 CARMIL1 CBL CD109 CDC14C CDC73 CDK2 CEP128 CEP350 CFLAR CGAS CHUK CLDN1 CLIC4 CLMP CLOCK CLPX CNN3 COG5 COL5A2 COL8A1 COPA COPB1 COPB2 CPD CREB1 CRIM1 CRK CRYBG3 CSNK1G1 CTCFL CTDSP2 CTNND1 CXorf38 DAG1 DAW1 DCBLD2 DCLRE1B DDI2 DDR2 DEK DENND4A DIPK2A DLAT DNAAF10 DNAJB4 DNAJC10 DNAJC16 DOCK1 DOCK7 DPAGT1 DPP8 DPY19L1 DR1 DRAXIN DYNC1I2 DYNC2H1 EDEM1 EDEM3 EGLN1 ELK3 ELK4 EMC1 EML4 ENDOD1 ENO1 ENTPD5 EPPK1 EPRS1 ERAP1 ERN1 EVC EXT1 EXT2 EYA3 FAM114A1 FBXW2 FCF1 FER FERMT2 FGD6 FKBP14 FKBP9 FLNA FMNL2 FN1 FNDC3B FOSL2 FOXJ3 FOXN3 FRMD6 FRRS1 FSTL1 FUBP1 FZD7 GAREM1 GAS2L3 GBE1 GCC2 GGCX GLG1 GLI3 GLUD2 GMEB1 GNA13 GNAI3 GNG12 GOLIM4 GPD2 GPR157 GTF2H3 GXYLT2 H6PD HACD2 HAT1 HAUS6 HEATR5A HEG1 HELB HIF1A HIPK3 HNRNPR HP1BP3 HPS3 HS3ST3B1 IARS2 IDE IGFBP5 IL6ST INPP4B IQGAP1 ITCH ITGA2 ITGA9 ITGAV ITGB1 ITGB5 ITPRID2 ITSN1 KANK2 KATNAL1 KCTD20 KDM5A KIAA1671 KIAA1958 KLF11 KLF6 KLHL27 KLHL5 KPNA6 KTN1 LAMC1 LCA5 LDHA LEPROT LGALS8 LHX9 LIMS1 LMAN1 LNPEP LONRF3 LRIG2 LTBP1 LUM LUZP1 LZIC MAB21L2 MACF1 MAN1A2 MAN2A1 MAP3K2 MAP3K20 MAPK1 MARVELD1 MAST4 MBNL3 MBOAT2 MCC MCL1 MELTF METTL8 MEX3C MFAP3 MFHAS1 MFN1 MINDY2 MIS18BP1 MMP14 MOSPD2 MOXD1 MRE11 MTF1 MTOR MYADM MYH9 MYSM1 NAA50 NACC2 NBEAL1 NBPF10 NBPF14 NCAPD2 NCBP1 NCEH1 NDC1 NDE1 NEDD4 NFATC2 NFE2L2 NFIC NFIL3 NFRKB NLN NMD3 NOL9 NOTCH2 NPEPPS NUMB NUP133 NUP153 NUP205 OSBPL10 OSMR OTUD7B OTX1 P3H2 P4HA1 PALM2AKAP2 PARD3 PARD3B PATL1 PCYOX1 PDCD10 PDE3A PDIA4 PDIA6 PDLIM3 PEX11A PFKFB3 PHF13 PIAS1 PIAS3 PICALM PIEZO1 PIGN PIK3C2A PKN2 PLIN2 PLOD1 PLOD2 POGLUT3 POLD3 PON2 PPP2R5C PPP4R2 PRKAR2A PRKD3 PRKDC PRR11 PRSS23 PSME4 PTAR1 PTBP3 PTPN14 PTPN21 PTPRG RAB11FIP5 RAB30 RAB3GAP1 RAB42 RAB43 RALBP1 RALGAPA2 RANBP2 RANBP9 RASEF RASSF3 RBBP4 RBM43 RBMXL1 RCAN3 RECK RECQL REL RERE REST RFX3 RHBDD1 RHPN2 RIOK3 RLF RNF115 RNF217 ROCK1 ROCK2 ROR1 RPE RPRD1B RPS6KA3 RRAGC RRAS2 RREB1 RUNX1 SACK1G SAMD4A SAMD4B SCN7A SCYL2 SEC24D SESN3 SESTD1 SETX SIRAL1 SKI SKIL SKP2 SLC25A24 SLC25A43 SLC28A3 SLC2A1 SLC30A1 SLC30A6 SLC33A1 SLC35D1 SLC35F5 SLC5A3 SLC71A1 SLK SMC5 SMNDC1 SNIP1 SNX19 SNX29 SNX6 SNX7 SPAG9 SPATS2L SPEN SPICE1 SPOCD1 SPPL2A SPTBN1 SPTLC2 SPTY2D1 SRPRA SRPX2 SRRM1 SSR3 STAG1 STAM2 STAT1 STT3A SUMO4 SYDE2 SYPL1 SYTL2 TAF13 TAF1B TBC1D2B TGFBR1 TGOLN2 THBS1 THRAP3 TIPE1 TJP1 TM7SF3 TM9SF2 TMBIM1 TMED10 TMED5 TMEM123 TMEM43 TMOD3 TMPPE TMX1 TNFAIP6 TNFRSF9 TNIK TOR1AIP2 TP53BP2 TRAF6 TRAM2 TRAPPC8 TRIB1 TRIP11 TRIP12 TSC22D2 TSHZ2 UBR4 UEVLD UGCG ULBP3 URB1 USP1 USP14 USP28 USP48 USP6NL USP8 VPS13B VPS13C VRK2 WASF2 WDR3 WDR47 WIPF2 WT1 WWTR1 XPR1 YES1 ZFP36L1 ZFX ZMYM1 ZNF134 ZNF521 ZNF551 ZNF570 ZNF611 ZNF644 ZNF813 ZSCAN20
Column: Table2.XLSX-Sheet1-Table_S2_Genes_positively_associated_with_the_YAP1_expression_level_in_tumors
Caption: Click here for additional data file

Genes (52): ATP5F1D ATP5MC1 ATP5MC2 CHCHD1 COX4I1 COX4I2 COX5A COX5B COX7A2 COX7B COX7C COX8A CYC1 GADD45GIP1 IDH3G MRPL18 MRPL24 MRPL27 MRPL28 MRPL32 MRPL54 MRPL57 MRPL58 MRPS2 MRPS21 MRPS25 MRPS26 MRPS28 MRPS31 MRPS33 MRPS34 NDUFA11 NDUFA12 NDUFA13 NDUFA8 NDUFAB1 NDUFAF2 NDUFAF4 NDUFAF5 NDUFB10 NDUFB11 NDUFB8 NDUFB9 NDUFS6 NDUFS7 PAM16 TIMM13 TIMM17B TIMM44 TSFM UQCRB UQCRC1
Column: Table4.XLSX-Sheet1-Unnamed_3
Caption: Click here for additional data file

Genes (403): AAAS AARSD1 ABCF3 ABHD10 ABHD14A ABHD16B ACOT8 ADCK1 ADISSP ALKBH4 ANKS3 ANTKMT APBB3 ARMC5 ATP5F1D ATP5MC1 ATP5MC2 ATP5MJ ATP5MK ATP6V0C ATP6V1G1 BEX1 BEX2 BEX3 BLCAP BNIP1 BOLA2 BTNL9 C19orf73 C1QBP C6orf136 CAMKV CCDC12 CCDC124 CCDC32 CCM2L CCND3 CCNH CCNQ CDIPT CDK5 CDK9 CEMP1 CHCHD1 CHCHD5 CHCHD6 CHST12 CIAO2B CIAO3 CKMT1A CKMT1B CLCN7 CLVS1 CNPY2 CNTD1 COLQ COMMD4 COMMD5 COPZ1 COQ6 COX16 COX17 COX4I1 COX4I2 COX5A COX5B COX7A2 COX7B COX7C COX8A CPLX1 CPLX2 CTBP1 CUTA CYC1 CYP2A6 DCUN1D2 DDA1 DDX51 DDX56 DECR2 DGAT1 DGCR6L DGUOK DHPS DIABLO DNAJC17 DNAJC30 DNAJC7 DNLZ DPY19L2 DRG2 DUSP15 EDF1 EIF2B1 EIF4E1B EIF5A ELP6 EMC6 EML5 ENHO ENTPD6 EXOSC9 FAAH FAM156A FAM167B FAM174A FAM222A FBXW7 FDXR FHIT FKBP8 FLYWCH2 FN3K FRG1 FXYD7 GADD45G GADD45GIP1 GDAP1L1 GDF9 GET4 GNAS GOLGA8B GPS2 GRIA3 GRIPAP1 HAGH HARS1 HDAC8 HDDC2 HGH1 HIGD1B HIGD2A HIRIP3 HPF1 HSFX2 HYPK IDH3B IDH3G IFT27 IMMP1L INO80E ITPA JAGN1 KAT8 KCNH2 KCNK12 KCTD13 KDM8 KRT10 LAS1L LCMT1 LDOC1 LETM1 LIAS LMBR1L LONP1 MADD MAGED2 MAGIX MALSU1 MAPRE3 MBLAC1 MCRS1 MCTS1 MED7 MEPCE METTL17 METTL26 MIF MIGA2 MKS1 MLF2 MLST8 MMAB MMP24 MRM3 MRNIP MRPL18 MRPL24 MRPL27 MRPL28 MRPL32 MRPL54 MRPL57 MRPL58 MRPS2 MRPS21 MRPS25 MRPS26 MRPS28 MRPS31 MRPS33 MRPS34 MTERF2 MTLN MTRES1 MTRFR MXD4 MYG1 MYO18A MYT1 NAA10 NAA60 NABP2 NALF2 NAT9 NDUFA11 NDUFA12 NDUFA13 NDUFA7 NDUFA8 NDUFAB1 NDUFAF2 NDUFAF4 NDUFAF5 NDUFB10 NDUFB11 NDUFB8 NDUFB9 NDUFS6 NDUFS7 NECAB3 NELFA NHP2 NOPCHAP1 NPIPB3 NPRL2 NPRL3 NR0B1 NRSN2 NSMCE1 NUBP2 NUP42 OGFR OVCA2 OXLD1 P2RX6 PAM16 PCED1A PCGF3 PDCD6 PDHA1 PEMT PFDN6 PGP PHETA1 PHKG2 PLA2G6 POLDIP2 POLR2F POLR3K POP7 PPIF PPP2R2D PQBP1 PRADC1 PRDX5 PRELID1 PRMT7 PRPF40B PRPF6 PSMB6 PSMB7 PSMG3 PTGES2 PUS1 PYM1 RAB24 RAB39B RAB3A RAB3C RAB40A RAB40AL RAD23A RBM10 RIC3 RNASEH2B RNASEH2C RNASEK RNF113A RNFT2 ROGDI RPAIN RPL34 RPL39 RPP21 RPUSD2 RPUSD3 RTL8C RTN4IP1 RUFY3 RUNDC3A SAT2 SAXO5 SCAMP5 SCAND1 SDR39U1 SETD1A SF3B5 SFXN4 SGF29 SH2D3C SIRT6 SLC12A5 SLC25A14 SLC25A27 SLC25A38 SLIRP SLX1B SMARCD3 SMDT1 SMUG1 SNRNP35 SNRPB SNRPF SOX17 SPAG7 SRRM3 SS18L2 SSR4 STAR STARD10 STOML1 STUB1 STX4 SULT1A3 SUPT4H1 SURF2 SURF6 SYN2 SYP TATDN3 TBCA TBL3 TCAP TDRD6 TERF2IP THAP7 THOC6 TIGD5 TIMM13 TIMM17B TIMM44 TLE5 TM7SF2 TMEM11 TMEM160 TMEM175 TMEM203 TMEM208 TMEM256 TMEM88 TPRN TRAPPC2 TRAPPC2L TRAPPC5 TRIR TRUB2 TSFM TSPYL2 TXN2 TXNL1 TXNL4A TXNRD2 UBL7 UBOX5 ULK1 UQCC1 UQCC6 UQCRB UQCRC1 UXT VPS16 VPS28 VWA5B2 WBP2 WDR13 XAB2 XTBD1 YJU2 YPEL3 ZC3H3 ZCCHC3 ZFYVE28 ZGPAT ZMAT5 ZNF10 ZNF133 ZNF140 ZNF177 ZNF205 ZNF337 ZNF358 ZNF589 ZNF596 ZNF668 ZNF688 ZNF764 ZNF768 ZNF771 ZSWIM1 ZSWIM3
Column: Table1.XLSX-Sheet1-Table_S1_Genes_negatively_associated_with_the_YAP1_expression_level_in_tumors
Caption: Click here for additional data file

Genes (112): ABHD10 AK3 AK4 ATP5F1D ATP5MC1 ATP5MC2 ATP5MJ C1QBP CHCHD1 CHCHD5 CHCHD6 CKMT1A CKMT1B CLIC4 CLPX COQ6 COX16 COX17 COX4I1 COX4I2 COX5A COX5B COX7A2 COX7B COX7C COX8A CYC1 DGUOK DLAT FDXR FKBP8 FMC1 GADD45GIP1 GPD2 HAGH HIGD2A IARS2 IDE IDH3B IDH3G IMMP1L LETM1 LIAS LONP1 MALSU1 MFN1 MMAB MRM3 MRPL18 MRPL24 MRPL27 MRPL28 MRPL32 MRPL54 MRPL57 MRPL58 MRPS2 MRPS21 MRPS25 MRPS26 MRPS28 MRPS31 MRPS33 MRPS34 MTERF2 MTRFR MYG1 NDUFA11 NDUFA12 NDUFA13 NDUFA8 NDUFAB1 NDUFAF2 NDUFAF4 NDUFAF5 NDUFB10 NDUFB11 NDUFB8 NDUFB9 NDUFS6 NDUFS7 NLN PAM16 PDHA1 POLDIP2 PPIF PRDX5 PRELID1 PTGES2 PUS1 RAB11FIP5 RPUSD3 RTN4IP1 SFXN4 SLC25A14 SLC25A27 SLC25A38 SLC25A43 SLIRP SMDT1 STAR TIMM13 TIMM17B TIMM44 TMEM11 TRUB2 TSFM TXN2 TXNRD2 UQCC1 UQCRB UQCRC1
Column: Table3.XLSX-Sheet1-Gene_Symbol; Table3.XLSX-Sheet1-Gene_Ensembl_ID
Caption: Click here for additional data file

Paper: PMC8262238
